Paper: PMC10154384
Gene lists read by software from the paper's tables and supplementary files (Rummagene). Names were converted to human gene symbols, whatever the organism studied; row order is not kept.

Column: 41389_2023_467_MOESM2_ESM.xlsx-EaSeq_regionset_output-Gene_Name
Caption: Supplementary data 1
Genes (1523): ABCB5, ABCD2, ABHD6, ABLIM3, ACACA, ACAD8, ACAP2, ACER3, ACOT11, ACP3, ACSL3, ACTA1, ACTB, ACTBL2, ACTN2, ACTR3B, ADAM11, ADAM18, ADAM9, ADAMTS15, ADAMTS20, ADAMTS4, ADAMTS6, ADAMTSL1, ADCK2, ADCY8, ADGRL4, ADHFE1, ADIG, ADIPOR2, ADRB2, ADSS2, AEBP2, AFG1L, AFTPH, AGK, AGO1, AGO3, AGPS, AGR2, AGR3, AGTPBP1, AHI1, AHR, AIG1, AJAP1, AK5, AKAP7, AKAP9, AKIRIN1, AKT3, ALDH3A2, ALDH3B2, ALG10, ALG10B, ALG6, ALG8, ALG9, ALMS1, AMHR2, AMIGO2, AMOTL1, AMY1B, AMY1C, ANAPC13, ANGPT1, ANGPTL1, ANGPTL5, ANKHD1-EIF4EBP3, ANKIB1, ANKRD10, ANKRD13B, ANKRD17, ANKRD26, ANKRD28, ANKRD29, ANKRD34A, ANKRD36, ANKRD36C, ANKRD40, ANKRD42, ANKRD55, ANKRD7, ANO10, ANO6, ANTXR1, ANXA1, AP2B1, AP5B1, APLP2, APOLD1, APPBP2, APPL1, AQP5, ARB2A, ARHGAP18, ARHGAP29, ARHGAP32, ARHGAP42, ARHGEF12, ARHGEF28, ARHGEF35, ARID2, ARID4B, ARID5B, ARL13B, ARL14EPL, ARL15, ARL17B, ARL4A, ARL6, ARMC1, ARMH2, ARPC5, ARTN, ASAP2, ASB15, ASB16, ASCC3, ASH1L, ASIC1, ASIC2, ASIP, ASL, ASPH, ASTN2, ATAD2B, ATF1, ATF7IP2, ATG10, ATG16L2, ATG2B, ATG5, ATM, ATP11B, ATP13A3, ATP5MF, ATP5MG, ATR, ATXN10, ATXN7L2, ATXN7L3, AURKA, AURKAIP1, AXDND1, B4GALT1, B4GALT5, B9D1, BAGE, BARX2, BBS9, BBX, BCAS2, BCHE, BCL10, BCL2L13, BCO2, BDP1, BET1, BIRC2, BIRC3, BLTP3B, BMAL2, BORCS8, BRDT, BRINP3, BSX, BTBD9, C11orf52, C11orf65, C11orf68, C11orf87, C14orf132, C17orf78, C1QTNF3, C1orf21, C1orf87, C2CD3, C2CD5, C2orf78, C5orf24, C5orf63, C9orf85, CA10, CA13, CA2, CACNA1A, CACNA2D1, CACNA2D4, CADM1, CALCRL, CALD1, CAMTA1, CAND1, CAPZA3, CARD18, CASD1, CASP4, CAST, CAV2, CBL, CBLB, CBX5, CCDC15, CCDC181, CCDC191, CCDC50, CCDC66, CCDC71L, CCDC81, CCDC83, CCDC88A, CCDC90B, CCL13, CCL4L2, CCND1, CCNG1, CCNH, CCNT1, CCR4, CCSAP, CCT8L2, CD1D, CD3G, CD47, CD96, CDC14A, CDC14C, CDC42BPA, CDC42EP2, CDC42EP3, CDC42SE1, CDC7, CDH12, CDH18, CDH9, CDK14, CDK19, CDKN2C, CDON, CELSR1, CENPC, CEP164, CEP170, CEP20, CEP295, CEP350, CEP57, CERT1, CETN3, CFAP300, CFAP418, CFDP1, CFL1, CHCHD3, CHCT1, CHD6, CHEK1, CHGA, CHMP1A, CHORDC1, CHRAC1, CHRM3, CHRNA6, CIROZ, CITED2, CKB, CLDN25, CLIC5, CLMP, CLN5, CLNS1A, CLPB, CMBL, CMC1, CMTM8, CMYA5, CNOT10, CNST, CNTN1, CNTN5, CNTNAP3, COA1, COA4, COA6, COBLL1, COG5, COL11A1, COL1A2, COL24A1, COL2A1, COL4A3, COLEC12, COLGALT2, COMMD10, COP1, COPZ1, COQ8A, CORO1C, COX14, COX17, COX6C, COX7A2, CP, CPA3, CPA6, CPNE8, CPSF2, CPT1A, CPT2, CPZ, CREB5, CREG1, CREM, CRISPLD1, CRKL, CRY1, CRYAA, CRYBG1, CSNK2A2IP, CTAGE1, CTAGE6, CTBS, CTSC, CTSK, CTSZ, CTTN, CTTNBP2NL, CUL1, CUL5, CWC15, CWC27, CWF19L2, CWH43, CX3CR1, CYB561, CYB5R5, CYP3A4, CYRIB, DAOA, DAP, DBF4, DBX2, DCP1B, DCT, DCUN1D1, DCUN1D4, DCUN1D5, DDI1, DDR2, DDX10, DDX42, DDX6, DEFB108B, DEFB115, DEFB131B, DEGS1, DENND6B, DEPDC1, DEPTOR, DEUP1, DGCR6L, DGKA, DGKB, DHRS12, DHX30, DHX40, DICER1, DIDO1, DIP2B, DIPK2A, DLD, DLG1, DLG2, DMAC2L, DNAH12, DNAH14, DNAH5, DNAH8, DNAJB6, DNAJB8, DNAJC5B, DNM1L, DNM3, DNMT3B, DOCK7, DPY19L2, DPYD, DRAP1, DRC12, DRC2, DROSHA, DSCAML1, DST, DUSP26, DYNC2H1, DYNC2I1, DYNLRB1, E2F7, EDEM3, EDIL3, EED, EEIG2, EFCAB13, EFCAB3, EFCAB5, EFNA5, EFNB2, EFR3A, EGFR, EGLN1, EHHADH, EIF3E, EIF4B, ELAPOR1, EMB, EMILIN3, EML4, EMSY, ENDOU, ENO2, ENOSF1, ENOX1, ENPP1, EPB41L5, EPHA3, EPHA4, EPHX1, EPS8, ERAL1, ERBIN, ERC1, ERCC5, ERCC8, ERN1, ERO1B, ERRFI1, ESCO1, ETS1, ETV1, EVA1A, EVI5, EXO1, EXOC4, EXOSC7, EYA1, FAF1, FAM168A, FAM174A, FAM181B, FAM185A, FAM217B, FAM221A, FAM222B, FAM25C, FAM3C, FAM76B, FAM89A, FAM91A1, FANK1, FAR1, FASLG, FAT3, FBXL17, FBXL4, FBXO28, FBXO34, FCGR2A, FCGR3A, FCHO2, FCHSD2, FDX1, FER, FERD3L, FEZ1, FGD2, FGD4, FGF14, FGF19, FGF3, FGGY, FH, FIG4, FILIP1L, FKBP15, FKBP7, FMN2, FNBP1L, FNDC3B, FNDC7, FNIP1, FOLR1, FOXN2, FRG2B, FRK, FRMD8, FUS, FXYD2, FYB1, GAB2, GAL, GALNT2, GALNT4, GARS1, GAS2L3, GBP4, GDPD4, GDPD5, GEM, GFI1, GH1, GJA1, GLI3, GLIPR1L2, GLMN, GNAI1, GNL1, GNPDA2, GOLPH3, GOLPH3L, GOPC, GPA33, GPC5, GPD2, GPHN, GPHRA, GPHRB, GPR149, GPR161, GPR37, GRAMD1B, GRAMD2B, GREB1L, GREM2, GRIA4, GRIK2, GRM5, GRM8, GSK3B, GSKIP, GSTP1, GTF2E1, GTPBP8, GUCY1A2, GXYLT1, GYG1, H1-2, H1-7, H2AC8, H2AJ, H2AZ2, H2BC11, H2BC12L, H3C6, H3Y1, H4C14, HACE1, HAPLN1, HAVCR1, HCAR2, HCN1, HDAC2, HDAC9, HDGFL1, HEATR1, HECA, HEPHL1, HESX1, HGD, HGSNAT, HHEX, HIBADH, HINT1, HIVEP2, HIVEP3, HK3, HLA-DOA, HLA-DRA, HMHB1, HNF4G, HORMAD1, HOXB6, HS2ST1, HS6ST3, HSCB, HSF2, HSPA12A, HSPA8, HSPA9, HTATIP2, HTR1F, HTR2B, HUS1, HYCC1, HYLS1, HYOU1, IER2, IER3, IFI44L, IFNGR1, IFT56, IFT74, IGF2BP3, IL12A, IL18, IL20RA, IL22, ING3, INKA2, INPP4B, INSIG2, INTS12, INTS2, INTS4, INTS7, IPCEF1, IPO8, IRS1, IRS2, ISL1, ITGA1, ITGA2, ITGB1, ITGB5, JADE2, JAZF1, JHY, JMJD1C, JPH2, KANSL1, KBTBD3, KCNAB2, KCNB2, KCND2, KCNH3, KCNH6, KCNJ1, KCNJ18, KCNK1, KCNV1, KCTD1, KCTD14, KDM4E, KDM7A, KHDC4, KIAA0408, KIAA0825, KIAA1143, KIF21A, KIF26B, KIFAP3, KIRREL3, KITLG, KL, KLF10, KLF17, KLF5, KLHL21, KLHL28, KLHL38, KLHL42, KLHL9, KLRB1, KLRC1, KLRF2, KMT2C, KMT2E, KMT5B, KPNA6, KRIT1, KRT222, KRT27, KRTAP5-11, KRTAP5-7, LALBA, LAMA2, LAMB1, LAMP1, LAMTOR1, LARGE1, LARP4, LAYN, LBR, LGALS9, LHX1, LHX8, LIMA1, LIN9, LIPH, LMBRD1, LMF2, LMO3, LMO7, LMTK2, LNPEP, LNX2, LOC102724197, LOC102725191, LPA, LPIN3, LPP, LRATD2, LRCH1, LRCH3, LRRC17, LRRC32, LRRC69, LRRC74B, LRRK2, LSM1, LTA4H, LUC7L2, LUC7L3, LY6E, LYPLA1, LYPLAL1, LYRM9, LYSMD1, LYSMD3, LYST, LZIC, MACF1, MAGEA1, MAK16, MALSU1, MAML2, MAN2A1, MANF, MAP10, MAP2K6, MAP3K13, MAP3K14, MAP4, MAPK1, MAPK11, MAPK12, MAPK14, MARS2, MAST2, MAST4, MATN1, MATN2, MATR3, MBLAC1, MBNL1, MBTD1, MCAM, MCTP1, MDGA1, ME3, MECOM, MED12L, MED13, MED15, MED17, MED20, MED21, MEI1, MELK, MET, METTL6, MGLL, MICAL1, MICAL3, MIER1, MINAR2, MIXL1, MKLN1, MMEL1, MMP12, MMP13, MMP20, MMP27, MMP7, MOBP, MPLKIP, MPZL1, MRE11, MRPL21, MRPS22, MRPS28, MRPS30, MSANTD2, MSANTD4, MSH3, MSS51, MTAP, MTF2, MTFP1, MTHFR, MTMR2, MTR, MTX3, MUC19, MXD3, MYBL1, MYC, MYCBP2, MYEOV, MYH15, MYL10, MYO18A, MYO1D, MYO3B, MYO6, NAALAD2, NAALADL2, NACA2, NADSYN1, NARS2, NBPF1, NBPF12, NBPF14, NBPF19, NBPF4, NBPF9, NCAPD3, NCK1, NCOA3, NECTIN1, NECTIN3, NEIL3, NEK2, NELL2, NEUROD2, NFE2L3, NFIA, NHSL1, NHSL3, NIBAN1, NKAIN2, NKAIN3, NKIRAS1, NLGN1, NLK, NLN, NMBR, NMD3, NME5, NOPCHAP1, NOTCH2, NOTCH2NLA, NOTCH2NLB, NOTCH2NLR, NPAT, NPEPL1, NPIPA1, NPIPA7, NR3C2, NRDC, NRDE2, NRG1, NRSN1, NSD1, NSF, NSMAF, NSMCE2, NSMCE4A, NSRP1, NSUN3, NT5C2, NTM, NUDT12, NUFIP2, NUP205, NUS1, NVL, NXPE1, OBSCN, OLIG3, OMA1, OMG, OMP, OPCML, OR10G7, OR10S1, OR11H1, OR11H12, OR11H2, OR2A1, OR2A14, OR2B6, OR2G2, OR2T2, OR2T5, OR4C46, OR4D9, OR4F16, OR4F17, OR4F5, OR8B8, OR8D2, OR8G5, OR9K2, ORC5, ORMDL2, OSBPL10, OSBPL11, OSBPL7, OSMR, OSTM1, OTP, OVCH1, OXGR1, P2RY1, P2RY12, P2RY2, P2RY6, P3H2, PACS1, PAFAH1B1, PAK1, PANX1, PAPOLA, PARD6B, PARN, PARP1, PARP8, PATE1, PBX1, PCCB, PCDH9, PCED1B, PCLO, PCMTD1, PCNX2, PCSK9, PCYT1A, PDCD10, PDCD2, PDE1A, PDE1C, PDE3A, PDE4D, PDE7A, PDE8B, PDGFD, PDZRN4, PECAM1, PEX12, PFDN4, PFKM, PHAX, PHC3, PHF20L1, PHF7, PHGDH, PHTF2, PIAS3, PICALM, PIGK, PIK3C2G, PIK3CB, PIK3R2, PIK3R3, PIM1, PIP5K1A, PJA2, PKHD1L1, PLAU, PLCH1, PLD1, PLD5, PLEC, PLEKHA5, PLEKHB1, PLEKHF2, PLPP5, PLPPR4, PLS1, PLSCR2, PLSCR4, PLTP, POFUT3, POLD3, POLD4, POLR1D, POLR1F, POM121L12, POMZP3, POT1, POTEA, POU2AF2, POU2F1, POU2F3, POU6F1, POU6F2, PPARA, PPARGC1B, PPFIA1, PPFIA2, PPHLN1, PPIAL4E, PPIC, PPIP5K2, PPM1D, PPME1, PPP1R12A, PPP1R2, PPP2R1B, PPP2R3C, PRAMEF14, PRCP, PRDM10, PRDM2, PRDM9, PRICKLE1, PRIM1, PRKAB1, PRKACB, PRKAG2, PRKD1, PRKDC, PRMT6, PROS1, PROX1, PRPF40A, PRPS1L1, PRR14L, PRR16, PRR20C, PRRC1, PRRT1, PRSS16, PRSS23, PSMC2, PSMD14, PSTK, PTBP2, PTCD2, PTGER4, PTGES3, PTHLH, PTK2, PTP4A2, PTPN12, PTPN2, PTPN5, PTPRK, PTPRO, PTS, PUS7L, PWP2, QRSL1, RAB18, RAB22A, RAB2A, RAB30, RAB38, RAB7A, RABGAP1L, RABGGTB, RAI14, RALYL, RANBP17, RANBP6, RAP2B, RARA, RARB, RASAL2, RASL10B, RBBP4, RBM26, RBM27, RBM28, RBM39, RBM4, RBM43, RCAN2, RCE1, RD3, RECQL, REEP3, REL, RELA, RELN, RELT, RERE, RERGL, REV3L, REXO2, RFC2, RFC4, RFESD, RFFL, RFPL4B, RFX6, RGPD2, RGPD4, RGS16, RGS17, RGS4, RHEBL1, RHOD, RHOU, RIBC2, RIDA, RIMS2, RIMS4, RIOK2, RIOK3, RLF, RMDN1, RNF145, RNF180, RNF19A, RNF19B, RNF214, RNF223, RNF38, RNF39, RNF43, RNF7, ROCK1, RP1, RPE65, RPH3A, RPL5, RPN1, RPN2, RPRD2, RPS10, RPS14, RPS26, RPS6KA5, RPS6KB1, RPTOR, RPUSD4, RRP15, RSBN1L, RSF1, RSRC1, RTN4IP1, RUMY3, RWDD3, RWDD4, RYR2, S100A10, S100A13, SACK1B, SACK1D, SALL4, SASH1, SATB1, SC5D, SCAF11, SCMH1, SCN4A, SCRN1, SDC3, SDK1, SEC22A, SEC22B, SEC22C, SELENOF, SELENOT, SEMA3A, SEMA3C, SEPTIN4, SEPTIN9, SERBP1, SERINC2, SERP1, SERPINH1, SESN3, SF3B2, SFMBT1, SGCD, SGCG, SH2D1B, SH3GLB1, SH3PXD2B, SH3RF2, SHANK2, SHANK3, SHISA5, SHOX2, SHPRH, SI, SIK2, SIK3, SIPA1L1, SIPA1L2, SKAP1, SKIL, SLC11A2, SLC15A1, SLC19A2, SLC1A3, SLC22A11, SLC25A18, SLC25A36, SLC25A45, SLC29A2, SLC33A1, SLC35D3, SLC35F3, SLC35G2, SLC36A3, SLC36A4, SLC37A2, SLC38A1, SLC38A2, SLC38A4, SLC41A2, SLC4A8, SLC4A9, SLC6A15, SLC71A1, SLC9A9, SLCO1B3, SLCO1C1, SLCO4A1, SLCO4C1, SLFN11, SLFN5, SLITRK6, SLMAP, SMARCAD1, SMC3, SMCO2, SMCO4, SMIM10L1, SMIM14, SMIM20, SMIM38, SMO, SMPDL3A, SNAI2, SNAP29, SND1, SNU13, SNX16, SNX18, SNX19, SNX27, SNX3, SNX7, SOAT1, SOAT2, SORL1, SOWAHC, SOX14, SOX5, SP4, SP7, SPA17, SPAM1, SPATA16, SPATS2L, SPCS2, SPDYE16, SPHKAP, SPINK1, SPINK14, SPMIP11, SPMIP3, SPP2, SPRY2, SPRY3, SPRYD4, SRGAP2, SRPK2, SRSF1, SRSF3, SRSF6, SS18, SSBP2, SSH2, SSMEM1, ST14, ST7L, ST8SIA4, STARD3NL, STAU1, STMP1, STRAP, STRN, STX7, SUCLG1, SULF2, SULT1B1, SUPT4H1, SUSD5, SV2C, SWT1, SYBU, SYT1, SYT10, SYTL2, TAC1, TAF15, TANC2, TANK, TARS1, TAS2R16, TAS2R38, TASOR, TBC1D3, TBC1D32, TBC1D4, TBC1D5, TBC1D9B, TBCEL, TBL1XR1, TBX15, TBX20, TBXAS1, TCEA1, TCEANC2, TCF20, TDRD7, TEAD1, TEAD4, TECRL, TECTA, TEKT2, TENT2, TEX12, TEX2, TEX44, TEX47, TEX50, TEX55, TFB2M, TFCP2, TFDP2, TFEC, TFPI, THOC1, THSD7A, TIA1, TIAM2, TIGIT, TIMD4, TIMELESS, TLCD5, TLR3, TM4SF20, TMC7, TMCC1, TMED2, TMEM123, TMEM126B, TMEM135, TMEM168, TMEM184C, TMEM186, TMEM207, TMEM212, TMEM213, TMEM217, TMEM225, TMEM229A, TMEM244, TMEM255B, TMEM26, TMEM45B, TMEM64, TMPRSS4, TMPRSS7, TMTC3, TMUB1, TNFRSF9, TNIK, TNPO1, TOP1, TOPBP1, TOR1AIP2, TP63, TPK1, TPR, TPRG1, TPTE, TRAT1, TRDN, TRERF1, TRHDE, TRIM29, TRIM33, TRIM38, TRIM49B, TRIM49D1, TRIM59, TRIM64B, TRIM77, TRIO, TRMT11, TRMT1L, TROAP, TRPC4AP, TRPC6, TRPS1, TSKU, TSLIG1, TSNAX, TSPAN11, TSPAN12, TSPAN9, TSPYL1, TTC1, TTC12, TTC13, TTC8, TTLL2, TTLL6, TTLL7, TXLNA, TXLNB, TYR, UBASH3B, UBE2E2, UBE2E3, UBE2U, UBE2W, UBR5, UBTFL1, UBXN2B, UCHL3, UCP3, UFC1, UGGT2, UGT8, UMAD1, UNC45B, UNC79, UNC80, URGCP, USP17L25, USP32, UTP18, UTP23, UTP4, UTRN, UTS2B, UVRAG, VAV3, VKORC1L1, VMP1, VNN2, VPS13A, VPS13B, VPS26B, VPS37A, VPS41, VPS53, VRK1, VSIG2, VTA1, WARS1, WDR26, WDR3, WFDC3, WNT11, WNT3, WSB1, WWTR1, XCL2, XPR1, XRCC4, XRRA1, YAF2, YAP1, YARS2, YBX1, YES1, YIF1A, YIPF5, YTHDF3, YWHAZ, YY1, YY1AP1, ZBTB10, ZBTB12, ZBTB18, ZBTB20, ZBTB38, ZBTB44, ZBTB45, ZC2HC1A, ZC3H12C, ZC3HAV1L, ZCWPW2, ZDHHC11, ZDHHC11B, ZDHHC24, ZFAND3, ZFP2, ZFPM2, ZFR, ZFYVE16, ZG16B, ZHX1, ZIC4, ZMAT2, ZNF148, ZNF184, ZNF217, ZNF277, ZNF286A, ZNF318, ZNF334, ZNF335, ZNF354A, ZNF385D, ZNF608, ZNF641, ZNF644, ZNF658, ZNF678, ZNF679, ZNF684, ZNF697, ZNF716, ZNF74, ZNF76, ZNF800, ZNG1E, ZP4, ZPLD1, ZSWIM6, ZW10, ZZZ3
